Paper: PMC5427609
Gene lists read by software from the paper's tables and supplementary files (Rummagene). Names were converted to human gene symbols, whatever the organism studied; row order is not kept.

Column: 12864_2017_Article_3742.nxml--Proposed_model
Caption: effects for the identified genes were observed after performing the three measures (Additional file **1**)  List of the identified genes including N’Dama-specific missense and nonsense mutations. AA, amino acidwMIMI∩XP-CLRAMZ125:41189837CDADC1EML1EOMESOPCMLPIK3C2G5:92276593SLIT3TIGARTPST1MI∩XP-EHH5:1036416445:1036442035:103644317DDX54NOX5RANBP17SBF2
Genes (14): SBF2, MITF, PIK3C2G, EML1, NOX5, RANBP17, TPST1, EOMES, OPCML, SLIT3, DDX54, CDADC1, TIGAR, AMZ1
